Paper: PMC11894738
Gene lists read by software from the paper's tables and supplementary files (Rummagene). Names were converted to human gene symbols, whatever the organism studied; row order is not kept.

Column: TMDN_A_2475845_SM8660.docx-0-Mitochondrial_Gene_Fragment
Genes (12): MT-ATP6, MT-ATP8, MT-CO1, MT-CO2, MT-CO3, MT-ND1, MT-ND2, MT-ND3, MT-ND4, MT-ND4L, MT-ND5, MT-ND6
